Paper: PMC12844396
Gene lists read by software from the paper's tables and supplementary files (Rummagene). Names were converted to human gene symbols, whatever the organism studied; row order is not kept.

Column: metabolites-16-00074.nxml-Table_2-Gene
Genes (7): CYP46A1 CYP27B1 DHCR24 CYP27A1 DHCR7 CYP2R1 CH25H
